Source: Rummagene, which extracts columns of genes from supplementary tables. Genes are given as human symbols even where the study used another organism, and not in the table's order.

Genes (26): AKR1B1, ATP5F1A, CANX, CAV1, CCT5, CKAP4, CKMT1A, GRHPR, KTN1, LMNA, MVP, MYH9, NAMPT, NPM1, NUCLEOLIN, PDIA6, PLS3, PPIB, PPL, PSMB1, PTBP1, RUVBL2, SPTBN1, TPM1, VDAC1, ZNF185
Column: v1.xml-Table_1-Symbol

Genes (19): AHCYL1, CD44, COL17A1, CTNNB1, DLG1, DYNC1I2, FN1, GNAI1, GNG12, HLA-A, LCP1, PLXNB2, PROM2, PTGFRN, ROCK1, SLC1A5, TGFBI, THBS1, YWHAE
Column: v1.xml-Table_2-Symbol

Paper: PMC6103817
